Paper: PMC6815046 (part 1 of 3)
Source: Rummagene, which extracts columns of genes from supplementary tables. Genes are given as human symbols even where the study used another organism, and not in the table's order.

Column: 13073_2019_678_MOESM3_ESM.xlsx-ADNP-Unnamed_0; 13073_2019_678_MOESM2_ESM.xlsx-ADNP-Unnamed_0; 13073_2019_678_MOESM4_ESM.xlsx-ADNP-Unnamed_0
Caption: and SCZ cohorts disrupting the modules selected for each of the seed genes (Fig. **3**)  Additional file 3: Table S3. Proportions of synonymous mutations in neurodevelopmental cases relative to controls. Tabs correspond to modules and respective total number of synonymous de novo variants
Genes (73): EHMT1 PABPC4 STAU1 TRRAP MYC MED21 ARID2 CTNNB1 HDAC2 SMAD2 TNPO3 THRAP3 RB1 SIRT1 AKT1 CHD8 NUP153 ELOA TRIM28 XPO5 RELA ABL1 SMURF1 DHX9 ING1 TRIM24 SUMO1 PYGO1 NCOA6 BAZ1B GMEB1 MDM2 TAF1 USP10 SRC SMARCC1 PAK2 KHDRBS1 CASP2 CSNK2A1 SETDB1 SUFU SMARCD1 SIN3A TOPBP1 TTC17 RCOR1 SMARCB1 UBC KDM1A OXSR1 YY1 UBTF VHL MED1 HNRNPU WDR5 TAF4 SMAD4 NCOA2 GTF2I EP300 CTCF TRIM33 PBRM1 SMURF2 UBR5 TOP2B HP1BP3 NCOA3 ADNP SUMO2 UBE2I

Column: 13073_2019_678_MOESM3_ESM.xlsx-ALDH7A1-Unnamed_0; 13073_2019_678_MOESM2_ESM.xlsx-ALDH7A1-Unnamed_0; 13073_2019_678_MOESM4_ESM.xlsx-ALDH7A1-Unnamed_0
Genes (47): RB1 TCF7L1 CDKN2C ORC1 MCM2 CASP7 SP1 HDAC1 GADD45A CCNE2 HEY2 E2F1 CDCA3 H3C3 CDC45 PLK1 CDK2AP1 CKS2 CDK2 VIM WEE1 ERBB2 ASF1B CTNNB1 CCNB1 TBL1X KIF23 FBXO5 RRM2 RAD51 TCF3 ALDH7A1 H1-5 CKS1B KIF4A MAPKAPK3 TYMS ELF1 CCND1 HMG20B MYBL2 MELK PCNA ERBIN FANCB CTDSP1 CCNA2

Column: 13073_2019_678_MOESM3_ESM.xlsx-ALG13-Unnamed_0; 13073_2019_678_MOESM2_ESM.xlsx-ALG13-Unnamed_0; 13073_2019_678_MOESM4_ESM.xlsx-ALG13-Unnamed_0
Genes (53): PPP5C HSP90AB1 TRAF6 NPLOC4 ANAPC1 PSMD1 USP14 RABGEF1 ANAPC7 RASA1 UQCRC2 CDC23 MT-CYB GAPVD1 WDR44 UCHL5 ALG13 SMAD2 ARHGEF7 UBQLN2 INSIG2 PSMC2 ZFAND5 COPG1 COPA UBC GTF2H1 YWHAB PDCD6IP CDC16 ZMYND11 RANBP9 RAB1A TSC1 VCP PSMD2 PSMD3 RAB7A UBQLN1 RAD23B UBE3C GRB2 MTOR GPHN DNM1L USP7 RAB5A YWHAG MT-CO2 PSMC1 PSMD7 PTPRA SLC11A2

Column: 13073_2019_678_MOESM3_ESM.xlsx-ANK2-Unnamed_0; 13073_2019_678_MOESM2_ESM.xlsx-ANK2-Unnamed_0; 13073_2019_678_MOESM4_ESM.xlsx-ANK2-Unnamed_0
Genes (40): PAFAH1B1 MAPT IRS2 LARP1 NF2 ARHGEF7 SPTAN1 DLG3 SLC8A3 ANK2 TSC1 YWHAB ERC2 DYNC1H1 GIT1 PAK3 DLGAP4 ADGRL1 PPFIA2 GNB1 YWHAZ PTPRD SYNGAP1 CALM1 CACNA1C HDAC4 YWHAG HTT MARK4 SHANK2 DLG4 SLC8A1 NCOR1 NLGN2 SPTBN1 GNAO1 CACNA1B NLGN3 NRXN1 GRM7

Column: 13073_2019_678_MOESM3_ESM.xlsx-ANKRD11-Unnamed_0; 13073_2019_678_MOESM2_ESM.xlsx-ANKRD11-Unnamed_0; 13073_2019_678_MOESM4_ESM.xlsx-ANKRD11-Unnamed_0
Genes (39): ARHGEF7 KMT2D UBC HTT PRRC2A MEGF8 DLGAP4 TSC1 ADGRL1 NF2 SYVN1 ZC3H7B DLG3 ATXN2 SHANK2 BOD1L1 YWHAB EP300 GRB2 GOLGA2 RERE WDR5 ATN1 YWHAG NCOR1 PRPF40B PPFIA1 RUSC2 ATXN1 ZSWIM8 EIF4G1 GIT1 ANKRD11 LARP1 SPTBN1 POM121 CBFA2T2 HDAC4 SPEN

Column: 13073_2019_678_MOESM3_ESM.xlsx-ARHGEF9-Unnamed_0; 13073_2019_678_MOESM2_ESM.xlsx-ARHGEF9-Unnamed_0; 13073_2019_678_MOESM4_ESM.xlsx-ARHGEF9-Unnamed_0
Genes (44): YWHAH MAPK1 YWHAG GRK2 SNCA HTR2A PIK3R4 GRIN2A ARRB1 ARHGEF9 MAP1A KCNMA1 GDA ZDHHC17 TRAF3 SHANK1 MAPK8IP3 EPS15 DNM1 DYNLL2 MAP2K4 YWHAB DUSP3 OTUD5 DLGAP1 BECN1 PPP3R1 WASL HTT PACSIN1 DLG4 SNAP25 SYT1 DLG3 RPS6KA3 PRKCG GRIN1 MAP2K1 STXBP1 PRKCB EPB41L3 CALM1 CNKSR2 STX1A

Column: 13073_2019_678_MOESM3_ESM.xlsx-ARID1B-Unnamed_0; 13073_2019_678_MOESM2_ESM.xlsx-ARID1B-Unnamed_0; 13073_2019_678_MOESM4_ESM.xlsx-ARID1B-Unnamed_0
Genes (69): SP1 BRPF1 SRC KDM6A RELA RBFOX2 SETD1B MYC DROSHA RARA SMARCC2 CTNNB1 KAT6A SPEN TRRAP CTBP1 KMT2A KMT2C RERE USF1 HDAC4 TAF4 HCFC1 IKZF4 EHMT1 ABL1 SRF UBTF KANSL1 L1CAM HDAC2 DDX17 CSNK2A1 RFX1 SIRT1 NCOA3 NSD1 NCOA2 DGCR8 MLLT1 SIN3A ARHGAP35 SF3A1 KAT8 CREBBP SUFU NCOA6 MEN1 USP22 RBBP5 NCOR1 CBFA2T3 WDR5 KDM5C CARM1 ELAVL3 WIZ PRRC2A EP300 TAF1 KMT2D EWSR1 MECP2 SREBF2 CHD8 ARID1B SERTAD2 UBAP2L CBFA2T2

Column: 13073_2019_678_MOESM3_ESM.xlsx-ASH1L-Unnamed_0; 13073_2019_678_MOESM2_ESM.xlsx-ASH1L-Unnamed_0; 13073_2019_678_MOESM4_ESM.xlsx-ASH1L-Unnamed_0
Genes (45): MDM2 PPP2R1A GIT2 PTPRD IKBKB KIAA1549L HTT ASH1L LARP1 BRAF FMR1 REL RASA1 ANKRD11 NUFIP2 USP7 HDAC4 IRS2 YWHAB ZFYVE9 BCR SOCS7 TRAF3 ZDHHC17 UBQLN4 NF2 RANBP2 ARHGEF7 PTPN11 GAPVD1 TSC1 ARHGAP35 WAC YWHAG NCOR1 MAP3K13 UBC PPFIA1 ATXN1 PDPK1 SRC UBQLN1 MTOR DDI2 BOD1L1

Column: 13073_2019_678_MOESM3_ESM.xlsx-ASXL3-Unnamed_0; 13073_2019_678_MOESM2_ESM.xlsx-ASXL3-Unnamed_0; 13073_2019_678_MOESM4_ESM.xlsx-ASXL3-Unnamed_0
Genes (66): AMER1 PAFAH1B1 CSK EPHB1 TRAF6 JMY EP300 ZEB2 SMAD2 MN1 NEDD9 PAK2 AGO2 TAB3 ID2 DCX MAP1B UBC AGO4 TCF4 MAPK8 FYN AXIN1 MYC RUNX1T1 ARRB1 KMT2C YWHAG PIK3R2 SRC GAREM1 NCOR1 SMAD4 NCOA2 KIAA1549 EPHB2 KHDRBS1 NCOA6 TNIK ACVR1B RALGPS1 ABL1 GRB2 EFNA5 CREBBP SHB DICER1 DAB1 RBFOX2 CDC73 PDE4D ZNF8 USP9X MAP4K5 NCOA3 WASF1 ASXL3 CTNNB1 AKT1 CRK SMURF1 ARHGAP35 GSK3B CEP170 MDM2 AFAP1

Column: 13073_2019_678_MOESM3_ESM.xlsx-BAZ2B-Unnamed_0; 13073_2019_678_MOESM2_ESM.xlsx-BAZ2B-Unnamed_0; 13073_2019_678_MOESM4_ESM.xlsx-BAZ2B-Unnamed_0
Genes (72): RBBP6 CBX5 TCF12 SIN3A MAML1 PLXNB2 ATF7 HDAC1 HDAC2 YY1 SMAD4 RB1 SPEN CEBPB SPAG9 MDM2 GTF2I NUP153 WDR5 ARID4B TRRAP RELA PHF8 CTNNB1 XIAP EPB41 KMT2A NIPBL ROCK1 ARNT SMAD2 CASP2 SMARCC1 GFI1B MECP2 TAF4 MYC BPTF TPR TCF3 TAF1 NCOR1 BRD7 YWHAQ DAXX CENPC ARHGAP17 NFKB1 EP300 SS18 PAXIP1 BAZ2A RDX SMARCA5 ABL1 RSF1 MSN CPAP UBTF MAML3 ATXN7 SREK1 BAZ2B RBBP4 NOTCH1 SMC1A SMC3 SP1 CECR2 CSNK2A1 HCFC1 BAZ1B

Column: 13073_2019_678_MOESM3_ESM.xlsx-BCKDK-Unnamed_0; 13073_2019_678_MOESM2_ESM.xlsx-BCKDK-Unnamed_0; 13073_2019_678_MOESM4_ESM.xlsx-BCKDK-Unnamed_0
Genes (37): RNF126 HM13 GET4 ARFIP2 BCKDK TMEM222 KLHL22 LRRC14 NPLOC4 UBL4A EPN1 GAPDH DRG2 UBC ABHD16A GGA1 PSMD4 KAT5 ARF6 DMAP1 ADRM1 LDOC1 COPS6 AP2M1 APBB1 BTBD2 RAD23A GGA3 RTL8C KEAP1 AP2A2 HGS EMD ARF1 ACTB UBQLN1 PSMD8

Column: 13073_2019_678_MOESM3_ESM.xlsx-BCL11A-Unnamed_0; 13073_2019_678_MOESM2_ESM.xlsx-BCL11A-Unnamed_0; 13073_2019_678_MOESM4_ESM.xlsx-BCL11A-Unnamed_0
Genes (58): BCL11B UBQLN4 EEF1A1 SMAD4 KIF26A RAP2A ID2 SRC EPHA7 AFDN CTNNB1 ZFPM2 ITSN1 ACVR1B YWHAG SMURF1 EIF4B MYC EFNA5 TAX1BP3 BCL11A HDAC2 UBC TNIK EFNB2 EP300 SIAH1 GAREM1 NFIB AKT1 SOCS6 EPHB2 NEDD9 ABL1 SMAD2 PAK2 FYN PIK3R2 GRB2 EIF4EBP1 WASF1 CTNND2 RFX1 CSK FOXG1 NFIX NCOA3 SHB CRK ROBO2 CEP170 SOX4 IRF2BPL EPHB1 UBE2I CSNK2A2 PELI2 DAB1

Column: 13073_2019_678_MOESM3_ESM.xlsx-CACNA1D-Unnamed_0; 13073_2019_678_MOESM2_ESM.xlsx-CACNA1D-Unnamed_0; 13073_2019_678_MOESM4_ESM.xlsx-CACNA1D-Unnamed_0
Genes (40): HTR2A KCNMA1 DNM1 CACNA1D CACNG2 SNCA NF2 RASGRF1 CAMK2A GRIN1 PACSIN1 MAP1A KCNA1 DLG4 PTK2B CACNA1C SNAP25 PITPNM2 PPARGC1A HTT KCNB1 KCNA2 THRB CNKSR2 PITPNM3 STXBP1 STX1B GABRG2 GABRB2 GRK2 CAMK2B VAMP2 GRIN2A SPTBN1 PRKACA CALM1 DLG3 STX1A PRKCB TRIM9

Column: 13073_2019_678_MOESM3_ESM.xlsx-CACNA1H-Unnamed_0; 13073_2019_678_MOESM2_ESM.xlsx-CACNA1H-Unnamed_0; 13073_2019_678_MOESM4_ESM.xlsx-CACNA1H-Unnamed_0
Genes (68): CARM1 SHB MNT HCFC1 AMER1 SPEN WIZ WASF1 EHMT1 CBFA2T2 ABL1 MEN1 CBFA2T3 SETD1B PIK3CD BCL11A WDR5 MTA1 SRF SH3GL1 EPHB1 GRB2 MDM2 CSNK2A1 TRIM28 CTBP1 PRMT1 EP300 CDC42 SIN3A ARHGAP33 DVL3 PML ACTB VHL APC2 CRK FYN L1CAM USF1 SRC MN1 CTNNB1 HDAC2 PIK3R2 THRA MYC NCOR1 RUNX1T1 NCOA6 CSNK1E RFX1 DTX1 RELA FASN CACNA1H EPHB2 CHD3 FGD1 AXIN1 AKT1 BCR CSK ZNF74 SIRT1 WIPF3 UBC TNPO2

Column: 13073_2019_678_MOESM3_ESM.xlsx-CACNB4-Unnamed_0; 13073_2019_678_MOESM2_ESM.xlsx-CACNB4-Unnamed_0; 13073_2019_678_MOESM4_ESM.xlsx-CACNB4-Unnamed_0
Genes (41): PTPN11 SMAD3 PPARGC1A MAPK1 STXBP1 NEFH KCNMA1 DLG4 RPS6KA3 RCAN2 HTR2A KCNB1 NCOA7 SNAP25 PPP3CA KCNA1 CALM1 SYT1 AR PRKCB GABRB2 VAMP2 PPP3R1 VAPB PTK2B NR3C1 KCNA2 PIK3R1 THRB SV2B MAP2K1 GRIN2A CACNB4 SNCA CNKSR2 STX1A ESR1 MAP1A SHANK1 HOMER1 GABRG2

Column: 13073_2019_678_MOESM3_ESM.xlsx-CDKL5-Unnamed_0; 13073_2019_678_MOESM2_ESM.xlsx-CDKL5-Unnamed_0; 13073_2019_678_MOESM4_ESM.xlsx-CDKL5-Unnamed_0
Genes (36): SHANK2 DLG3 GRIN2A CNKSR2 GRIA2 CALM1 IRS2 ERC2 NUMBL PPFIA2 KCNQ5 PTPN11 CDKL5 ARHGEF7 YWHAB ATXN1 MAP2K4 MAPK1 DLG4 PAK3 GIT1 KIAA1549L DLGAP1 PRKCE DLGAP4 GRIA3 ARRB1 HOMER1 GRM5 HTT GRIN2B RPS6KA3 SPTBN1 YWHAG SYNGAP1 SORBS2

Column: 13073_2019_678_MOESM3_ESM.xlsx-CHD2-Unnamed_0; 13073_2019_678_MOESM2_ESM.xlsx-CHD2-Unnamed_0; 13073_2019_678_MOESM4_ESM.xlsx-CHD2-Unnamed_0
Genes (71): RARA NFKB1 SETD5 CPAP TAF4 NCOA6 MEN1 TRAF2 REL MAML1 NOTCH1 KMT2C BPTF SP1 GSK3B KMT2D EP300 NCOA3 NCOR1 MAML3 KAT6A ATXN7 SIN3A MLLT1 CBFA2T2 RELA CASP2 SPEN HTT HCFC1 TADA2A CTNNB1 PHC3 ARNT CHD2 AKAP8 KANSL1 CREBBP XIAP RB1 USF1 BAZ1B PHF8 TCF3 ABL1 MDM2 UBTF RERE RBBP6 PAXIP1 HUWE1 BAZ2A RBBP4 TPR IKBKB RBBP5 WDR5 TRRAP TAF1 NSD1 MECP2 CDK9 CCNT1 CSNK2A1 AFF4 BMI1 SETD1B USP7 CHD8 BRD4 KMT2A

Column: 13073_2019_678_MOESM3_ESM.xlsx-CHD8-Unnamed_0; 13073_2019_678_MOESM2_ESM.xlsx-CHD8-Unnamed_0; 13073_2019_678_MOESM4_ESM.xlsx-CHD8-Unnamed_0
Genes (72): KANSL1 DROSHA HCFC1 SUFU CHD8 SIN3A AXIN1 EP300 ABL1 BPTF MYC YY1 MDM2 CCAR2 NCOA3 TTC17 RARA TTI1 USF1 SMAD2 SMURF1 NCOA6 NCOR1 CTBP1 STAU1 NSD1 TRRAP KMT2A KAT6A UBTF USP22 JMY RELA UBC MAP4K5 CSNK2A1 CREBBP GSK3B TP53 SETD1B SPEN CARM1 EHMT1 KMT2E RERE UBR5 GTF2I KDM6A BRPF1 SP1 HNRNPU CASP2 OGT SRC ZRANB1 WDR82 NCOA2 RB1 SAFB DDX17 CSNK2A2 KMT2C DGCR8 SIRT1 TAF1 CTNNB1 GMEB1 TAF4 RBBP5 WDR5 KAT5 AKT1

Column: 13073_2019_678_MOESM3_ESM.xlsx-CHRNB2-Unnamed_0; 13073_2019_678_MOESM2_ESM.xlsx-CHRNB2-Unnamed_0; 13073_2019_678_MOESM4_ESM.xlsx-CHRNB2-Unnamed_0
Genes (43): CLTC DLGAP4 HDAC4 MARK4 NF2 ADGRL1 VPS18 ARRB1 YWHAB LARP1 AP2A2 HTT TNFRSF21 USP5 CLINT1 AP3B2 GRK2 SHANK2 APP GSK3A NUMB PRKAR1A DNAJC6 PRKACA GGA3 IRS2 MFN2 YWHAG YWHAH UBC DNAJC5 DLG3 EPB41L3 SLC8A3 NUMBL DLG4 SPTBN1 NPLOC4 AP2M1 CHRNB2 ARHGEF7 KCNH2 CYFIP2

Column: 13073_2019_678_MOESM3_ESM.xlsx-CIC-Unnamed_0; 13073_2019_678_MOESM2_ESM.xlsx-CIC-Unnamed_0; 13073_2019_678_MOESM4_ESM.xlsx-CIC-Unnamed_0
Genes (45): BRD4 CBFA2T2 SETD1B AHDC1 ZC3H7B HDAC4 MBD1 PPP6R2 ZSWIM8 WDR82 MLLT1 RERE ATN1 ANKRD11 PRRC2A ELL NCOR1 SRF ATXN1 SKI CTBP1 MNT UNKL CDK9 JAG2 MEN1 MAX RARA WDR5 EP300 NCOR2 HCFC1 KAT8 SMURF1 KMT2A RBBP5 CBFA2T3 WIZ SETD1A CIC SRCAP MEGF8 SPEN KMT2D MAF

Column: 13073_2019_678_MOESM3_ESM.xlsx-CNTNAP2-Unnamed_0; 13073_2019_678_MOESM2_ESM.xlsx-CNTNAP2-Unnamed_0; 13073_2019_678_MOESM4_ESM.xlsx-CNTNAP2-Unnamed_0
Genes (49): RABGEF1 YWHAB ABI2 SMAD2 PTPN11 STAM MTOR LARP1 IRS2 UBQLN1 AP2A2 ZDHHC17 PAK3 HSPA9 NCKAP1 CLTC EPB41L3 CHM KLHL42 ZFYVE9 MAP3K2 KIAA1549L CLINT1 BRAF CSNK2A1 NUMBL HTT UBC NUFIP2 SMURF1 EPS15 PAFAH1B1 AHR ATXN1 ZBTB21 PPM1A CNTNAP2 ARHGEF7 YWHAG YWHAZ CDC40 UBQLN2 OCRL PRKAR1A UBQLN4 RAB6A AP2B1 RNF11 PJA2

Column: 13073_2019_678_MOESM3_ESM.xlsx-CTNND2-Unnamed_0; 13073_2019_678_MOESM2_ESM.xlsx-CTNND2-Unnamed_0; 13073_2019_678_MOESM4_ESM.xlsx-CTNND2-Unnamed_0
Genes (50): TNIK ATN1 YWHAB SSBP3 YWHAG ARHGEF7 ABL1 CTNND2 DLGAP4 PIK3R2 PIK3CD UBC SMURF1 SORBS2 ACTB PTPRU ARRB1 LMO3 GAREM1 AFDN ARHGAP35 NUMB LDB1 SOCS7 SRC CRK SIAH1 ACVR1B DAB1 NCK2 GNAO1 ERC1 DPYSL2 TNPO2 ZBTB43 L1CAM TMEM132A TSC1 BCR GNAI1 SLIT1 GSK3B IRS2 WASF1 EFNA5 RAP2A DLG3 GRB2 ABI2 SPTAN1

Column: 13073_2019_678_MOESM3_ESM.xlsx-CUL3-Unnamed_0; 13073_2019_678_MOESM2_ESM.xlsx-CUL3-Unnamed_0; 13073_2019_678_MOESM4_ESM.xlsx-CUL3-Unnamed_0
Genes (63): CUL4A CDC5L SMAD4 AKT1 FXR1 MFAP1 CUL3 SRSF1 RB1 SNW1 ATF2 RBMX PAPOLA SIRT1 RBBP4 ING2 CUL1 CAND1 GTPBP4 SMNDC1 SF3A2 YY1 HSPA4 LUC7L2 XRCC6 KPNA3 RPS6KB1 NCBP1 SMU1 YWHAG RAD23B HDAC2 HNRNPD UBE3A NAA15 NPM1 HNRNPK SUPT16H SREK1 SIN3A SMAD2 CSNK2A1 SF3A3 UBC FAF1 XPO1 MSH2 SET XRCC5 EP300 KPNA4 UBE2D3 DHX9 DENR SFPQ MDM2 MYC KPNB1 HNRNPH1 HNRNPU PA2G4 CDKN1B SUZ12

Column: 13073_2019_678_MOESM3_ESM.xlsx-DDX3X-Unnamed_0; 13073_2019_678_MOESM2_ESM.xlsx-DDX3X-Unnamed_0; 13073_2019_678_MOESM4_ESM.xlsx-DDX3X-Unnamed_0
Genes (69): SKIL CUL1 MAPK14 ATF2 CSNK2A1 PIK3CA CUL4A MDM2 CLINT1 ZNF148 RELA USP9X BMI1 CUL4B SIN3A DDB1 TAB2 NCBP1 UBC ZMYND11 NUP153 SYNRG CREB1 USP7 TRIP12 GSPT1 HDAC2 WDR48 RBAK DDX3X NCOA2 CCNT1 FAF2 RB1 RBBP5 CSNK2A2 NRAS PTEN SMAD4 RPS6KB1 KPNA1 XIAP DYRK1A CSNK1A1 PIAS1 NCOA3 UBE3A AP1G1 KPNB1 UBR5 CHUK AKT1 SIRT1 GTF2A1 SMAD2 HSPA4 ZHX1 FAF1 MAP3K7 ARID4B TAF1 TRAF6 YY1 CAND1 EP300 ZRANB1 EIF3B XPO7 MAPK8

Column: 13073_2019_678_MOESM3_ESM.xlsx-DEPDC5-Unnamed_0; 13073_2019_678_MOESM2_ESM.xlsx-DEPDC5-Unnamed_0; 13073_2019_678_MOESM4_ESM.xlsx-DEPDC5-Unnamed_0
Genes (50): HDAC4 UBC MAP3K3 ARF1 NPLOC4 KMT2D WDTC1 CTNNB1 GSK3A AP2A2 LARP1 SMAD7 YWHAG EPS15L1 CRTC3 MED15 NCOR1 RABGEF1 ARF6 PRPF40B CSNK2A1 MBD1 CTBP1 COPG1 DEPDC5 SMAD2 CSNK1D IKBKB NF2 CDK9 YWHAB GGA3 DDB1 AP3D1 YWHAQ UBE2O SREBF2 HTT VPS18 GGA1 COPA SRF ANKRD11 TSC1 SRRM2 SPEN ARFGAP1 HGS BRSK2 EP300

Column: 13073_2019_678_MOESM3_ESM.xlsx-DIP2C-Unnamed_0; 13073_2019_678_MOESM2_ESM.xlsx-DIP2C-Unnamed_0; 13073_2019_678_MOESM4_ESM.xlsx-DIP2C-Unnamed_0
Genes (73): GSK3B CTNNB1 ZMYND11 NCOA2 TAF1 MAX OGT USP22 AXIN1 PPP1R10 SMAD4 RELA SMURF1 MDM2 TRRAP MAPT ZNF764 CSNK2A1 BMPR1A KAT6A ARHGAP35 NCOA3 DIP2C MNT ABL1 SKI KCTD10 IKZF4 SF3A1 SS18L1 CARM1 NCOR1 U2AF2 RBFOX2 HDAC2 SF3B4 ZRANB1 UBC CSK CBFA2T2 SETD1B HCFC1 AMER1 JMY TAB1 SRC YY1 TTC17 SUFU WDR82 TGFBRAP1 TCAF1 SIRT1 AP2B1 UBTF L1CAM SREBF2 CREBBP SMAD2 TRAF6 SIN3A CHERP MYC HDAC4 TAB3 RERE ZMYM3 ACVR1B EP300 SRF AKT1 STRIP1 BRPF1

Column: 13073_2019_678_MOESM3_ESM.xlsx-DNM1-Unnamed_0; 13073_2019_678_MOESM2_ESM.xlsx-DNM1-Unnamed_0; 13073_2019_678_MOESM4_ESM.xlsx-DNM1-Unnamed_0
Genes (44): GRIN1 KCNJ4 MAP3K5 MAP1A CAMK2A DNM1 MAPK1 PRKACA PPARD YWHAH DLG4 ACTN4 STXBP1 MAPK3 DUSP3 HTT PEBP1 NCKIPSD ITPKA CEBPB STX1A MAP2K1 SMAD3 GRIN2A SNCA GRK2 SNAP25 PRKCG CAMKK1 MAPK8IP3 SYN1 PACSIN1 SYN2 CAMK2G DMTN SYP PTK2B PRKCD VAMP2 CPEB1 CALM1 PRKCB RASGRF1 SNPH

Column: 13073_2019_678_MOESM3_ESM.xlsx-DSCAM-Unnamed_0
Genes (55): TNIK GNAI1 RAP2A NCOA6 USP22 PIK3R2 AFDN LRRC7 RFX1 NEDD9 SRC FYN BCR ARHGAP35 ABI2 SORBS2 PTPRD UBQLN4 SPTAN1 ZEB2 ADRA2A CTNND2 WIPF3 UBC DSCAM XPO7 EFNA5 ABL1 CRK USP7 SOCS7 DAB1 GAREM1 GRB2 SMAD2 ZRANB1 UBQLN2 NCOA2 ID2 USP9X EP300 ERC1 PIK3CD WASF1 NFIX TNPO2 PPFIA1 NFIB YWHAG ANKRD11 PTPRU RAPGEF1 NCOA3 EPHB1 KMT2C

Column: 13073_2019_678_MOESM3_ESM.xlsx-DYRK1A-Unnamed_0; 13073_2019_678_MOESM2_ESM.xlsx-DYRK1A-Unnamed_0; 13073_2019_678_MOESM4_ESM.xlsx-DYRK1A-Unnamed_0
Genes (56): UBQLN4 UBC RABGEF1 AP1G1 SYNRG SREBF2 TAF5L USP7 CREB1 ACVR1B AFF4 USP22 GTF2A1 NCOA2 EP300 PUM1 NCOR1 SMURF1 CLINT1 TRRAP OGT MDM2 TRIM33 SMAD4 CCNT1 ZRANB1 AXIN1 MAPK14 ATF2 SIN3A RELA CTNNB1 TAF1 SLC12A6 GSK3B SMAD1 SKIL SUFU CSNK2A2 AP2B1 PIAS1 NCOA3 MYC RNF111 DYRK1A SIRT1 CSNK2A1 XPO7 NUP153 USP9X OXSR1 UBQLN2 TRAF6 JMY ABL1 SMAD2

Column: 13073_2019_678_MOESM3_ESM.xlsx-EEF1A2-Unnamed_0; 13073_2019_678_MOESM2_ESM.xlsx-EEF1A2-Unnamed_0; 13073_2019_678_MOESM4_ESM.xlsx-EEF1A2-Unnamed_0
Genes (31): COA8 KLC2 APP MAPK8IP1 YWHAG AP2A2 AP2M1 CRTC1 MAP3K12 APLP2 NUMBL UBC MAPK8IP3 JAKMIP1 GRK2 APBB1 CLSTN1 PPP1R9B CACNG2 EEF1A2 RNF187 IKBKG PRKACA DLG4 OTUD5 ARRB1 DVL1 EPN1 MAPK8IP2 TUBB4A GSK3A

Column: 13073_2019_678_MOESM3_ESM.xlsx-ERBIN-Unnamed_0; 13073_2019_678_MOESM2_ESM.xlsx-ERBIN-Unnamed_0; 13073_2019_678_MOESM4_ESM.xlsx-ERBIN-Unnamed_0
Genes (52): TBL1X CSNK1A1 CHRAC1 ERBIN HDAC1 WDR77 MDM2 ERBB2 MYBL2 TEAD1 CDK2 HNRNPK RBBP7 SREK1 E2F1 QKI WASF2 PTBP1 YAP1 SCAF11 RB1 ELAVL1 MIS18BP1 CTNNB1 CCNB1 SP1 IQGAP1 CCNE2 MBD2 MCM2 FBXO5 SMARCA5 RBBP4 ABL1 WEE1 CCND1 ELF1 PCBP2 MOB1A AP3B1 LATS2 HNRNPU FLNA PLK1 CKS2 ITGB1 CDK1 HNRNPD CCNA2 U2AF2 ARHGAP5 CDK6

Column: 13073_2019_678_MOESM3_ESM.xlsx-FLNA-Unnamed_0; 13073_2019_678_MOESM2_ESM.xlsx-FLNA-Unnamed_0; 13073_2019_678_MOESM4_ESM.xlsx-FLNA-Unnamed_0
Genes (68): ARNT TFDP2 BORA MCM2 AURKA CDKN2C MAML1 RARA NFKB1 HDAC7 YAP1 CDK1 NOTCH3 IKBKB ABL1 CTNNB1 DLL1 CCND1 LATS2 WEE1 AR ORC1 CDK6 GLI3 TCF3 MDM2 E2F1 CCNB1 NFKB2 SIN3A NOTCH2 REST PCNA CTDSP2 TONSL MMS22L LFNG CCNA2 MYBL2 NOTCH1 HDAC1 TP53 HMG20B MCM7 PLK1 SP1 CHAF1A GINS4 AJUBA FLNA INCENP GFI1B CDK2 TEAD1 SKP2 SALL1 ASF1B HEY2 NEK6 KIF23 EP300 PRKD2 CCND2 CDC45 PDLIM7 SMAD4 SOX9 WASF2

Column: 13073_2019_678_MOESM3_ESM.xlsx-FMR1-Unnamed_0; 13073_2019_678_MOESM2_ESM.xlsx-FMR1-Unnamed_0; 13073_2019_678_MOESM4_ESM.xlsx-FMR1-Unnamed_0
Genes (50): RANBP9 RANBP2 UCHL5 ZFYVE9 CHMP3 INSIG2 ARMCX3 CLTC PTK2 PIK3R4 PPM1A SMAD2 EIF2AK2 PSMD12 RAB5A FMR1 VPS4B HSPA9 EIF4G1 CUL1 RASA1 AXIN1 YWHAB RAP1A STAM ZDHHC17 STAU1 RAD23B PTPN11 BRAF RABGEF1 HTT USP7 MDM2 UBC DAXX SENP2 FBXW11 USP8 CHMP4B PDCD6IP VCP HSPA4 AKT1 XIAP TAB2 ATXN3 USP14 LARP1 YWHAG

Column: 13073_2019_678_MOESM3_ESM.xlsx-GABRA1-Unnamed_0; 13073_2019_678_MOESM2_ESM.xlsx-GABRA1-Unnamed_0; 13073_2019_678_MOESM4_ESM.xlsx-GABRA1-Unnamed_0
Genes (36): RCAN2 CACNB4 YWHAH KCNA2 PTK2B MAP3K5 SNAP25 SYT1 CALM1 STX1A VAMP2 STXBP1 SNCA NR3C1 GABRB2 HTR2A KCNB1 REPS2 DNM1 KCNMA1 PPARGC1A GRIN2A DLG4 SV2B EPS15 SYP KCNA1 PRKCB GABRA1 GABRG2 MAP1A HTT PACSIN1 PPP3R1 PPP3CA VAMP1

Column: 13073_2019_678_MOESM3_ESM.xlsx-GABRB3-Unnamed_0; 13073_2019_678_MOESM2_ESM.xlsx-GABRB3-Unnamed_0; 13073_2019_678_MOESM4_ESM.xlsx-GABRB3-Unnamed_0
Genes (63): CLTC YWHAB ABL1 ERC2 OCRL AP1G1 GABRB3 PAK3 CDC42 KLHL42 PRKACB ARRB1 RAC1 PRKAR1A UBC AP2B1 DOCK4 CLINT1 GRB2 MAP2 SORBS2 DLGAP4 NCKAP1 STAM ARHGAP35 DYRK1A SH3KBP1 SRPK2 PIK3CA AFTPH LARP1 RELA SLC8A3 CSNK2A1 RNF41 YWHAQ PJA2 WASF1 MAPK14 ZBTB21 YWHAG RNPS1 PPFIA1 GNAQ MEF2C YWHAE MAPK8 SMURF1 MTPN BCR RABGEF1 ABI2 UBQLN4 PRKCE SRC ARHGEF7 UBQLN1 GRM5 MAP3K2 BRAF PAFAH1B1 YWHAZ DLG3

Column: 13073_2019_678_MOESM3_ESM.xlsx-GABRG2-Unnamed_0; 13073_2019_678_MOESM2_ESM.xlsx-GABRG2-Unnamed_0; 13073_2019_678_MOESM4_ESM.xlsx-GABRG2-Unnamed_0
Genes (44): CAMKK1 NR3C1 RPS6KA3 SYP SYN1 CDK14 EPS15 SYT1 YWHAB CALM1 PPP3CA MAPK1 REPS2 SMAD3 NEFH PRKCB GABRG2 MAP1A KCNB1 PRKCD STXBP1 VAMP2 SNAP25 RCAN2 SNCA GRK2 PPP3R1 STX1A YWHAG MAPK3 PRKCG SV2B GABRB2 KCNMA1 CAMK2G AR MAP2K1 YWHAH HTR2A GABRA1 PTK2B DNM1 KCNA2 SYN2

Column: 13073_2019_678_MOESM3_ESM.xlsx-GIGYF2-Unnamed_0; 13073_2019_678_MOESM2_ESM.xlsx-GIGYF2-Unnamed_0; 13073_2019_678_MOESM4_ESM.xlsx-GIGYF2-Unnamed_0
Genes (61): UBC KMT2A TERF2 MDM2 SAFB SMURF1 SPEN HTT CHD8 KMT2C RPS6KB1 ZMYND11 UBTF DDX42 TPR ARID4B NCOA3 DGCR8 SMARCC2 ABL1 SAFB2 SP1 KAT6A TRRAP CSNK2A1 SMAD2 RELA XIAP U2SURP JMY RBBP5 KANSL1 NCOR1 CSNK2A2 CREBBP BRPF1 BPTF SF3A1 ZRANB1 TRAF6 TAF1 EIF3B TAF4 EIF3A N4BP1 WDR5 AKT1 GIGYF2 HCFC1 PIAS1 YY1 GTF2A1 TP53BP1 BAZ1B GTF2I MECP2 EP300 DROSHA SIN3A USP7 USF1

Column: 13073_2019_678_MOESM3_ESM.xlsx-GNAO1-Unnamed_0; 13073_2019_678_MOESM2_ESM.xlsx-GNAO1-Unnamed_0; 13073_2019_678_MOESM4_ESM.xlsx-GNAO1-Unnamed_0
Genes (41): NF2 TSC1 ATXN2 UBC GSK3A ARHGEF7 R3HDM2 ATXN1 GGA3 COA8 HDAC4 ULK1 GIT1 DLG4 NUMBL LARP1 AP2A2 DNAJC6 SLC8A3 NRXN1 CLTC SORBS2 SYNGAP1 HTT APBA2 DLGAP4 ARRB1 AP3B2 YWHAG EIF4G1 SHANK2 ADGRL1 YWHAB NLGN2 PPFIA2 NLGN3 SPTBN1 MARK4 GNAO1 DLG3 APP

Column: 13073_2019_678_MOESM3_ESM.xlsx-GRIA1-Unnamed_0; 13073_2019_678_MOESM2_ESM.xlsx-GRIA1-Unnamed_0; 13073_2019_678_MOESM4_ESM.xlsx-GRIA1-Unnamed_0
Genes (63): SOCS7 PIK3CA NCOR1 YWHAG ACVR1B MARK1 MAPK14 RALGPS1 ZFAND5 SORBS2 MAP2 XIAP SMURF1 ZHX1 SHB ERC1 ATF2 RASA1 ZMYND11 YWHAZ GRB2 PTEN SMAD2 MAX TAB3 USP9X PIK3R2 MAPK8 CNR1 SRC PRKAR2B UBC PAFAH1B1 NUP153 SOCS6 TRAF6 GNAI1 CSNK2A1 SMAD4 SIRT1 MEF2C EP300 OCRL RAB14 DAB1 CBLL1 WDR44 ING2 PELI1 NCOA3 PRKAR2A ABL1 KIT WASF1 TAB1 ARHGEF7 NBEA CRK NCOA2 AKT1 TENM3 GRIA1 GNAQ

Column: 13073_2019_678_MOESM3_ESM.xlsx-GRIN1-Unnamed_0; 13073_2019_678_MOESM2_ESM.xlsx-GRIN1-Unnamed_0; 13073_2019_678_MOESM4_ESM.xlsx-GRIN1-Unnamed_0
Genes (45): PRKCD CDK5 RPH3A STX4 KCNJ4 CPLX1 VAMP2 RAB3A GRIN1 YWHAH VAMP1 STXBP1 DNM1 SYN2 HTT KCNB1 SYN1 MAPK8IP1 STX1A MAPK8IP3 APP SNPH SYP PITPNM2 MAP2K1 PRKCB DLGAP3 CAMK2A GRIN2A DMTN DUSP3 YWHAG CDK5R2 PRKCG RASGRF1 PTK2B SNCA BIN1 PRKACA GSK3A PACSIN1 SNAP25 DLG4 GRK2 MAPK3

Column: 13073_2019_678_MOESM3_ESM.xlsx-GRIN2A-Unnamed_0; 13073_2019_678_MOESM2_ESM.xlsx-GRIN2A-Unnamed_0; 13073_2019_678_MOESM4_ESM.xlsx-GRIN2A-Unnamed_0
Genes (40): MAP1A DLGAP3 PLCB1 DLGAP1 SHANK1 DLG4 MAPK1 STX1A GABRB2 PRKCD SMAD3 CHRM3 RGS4 DLGAP2 AR DLG3 GRK2 RPS6KA3 PRKCG HTR2A KCNB1 KCNH1 SYT1 VAMP2 CALM1 KCNQ5 STXBP1 SV2B SNAP25 SYP GDA GRIN2A NRGN CNKSR2 GABRG2 PRKCB KCNMA1 HOMER1 SNCA KCNV1

Column: 13073_2019_678_MOESM3_ESM.xlsx-GRIN2B-Unnamed_0; 13073_2019_678_MOESM2_ESM.xlsx-GRIN2B-Unnamed_0; 13073_2019_678_MOESM4_ESM.xlsx-GRIN2B-Unnamed_0
Genes (37): DLG2 ADGRL1 SHANK2 KCNQ2 PAK3 CALM1 TSC1 DLG4 GIT1 GRK3 CDKL5 KIAA1549L YWHAG ARHGEF7 ATXN1 SPTBN1 LARP1 MECP2 CACNA1C PPFIA2 NLGN2 ADGRB2 DLGAP1 DLGAP4 NF2 SYNGAP1 HDAC4 NRXN1 ANKRD11 ERC2 GUCY1A2 HTT NCOR1 KCNQ3 GRIN2B DLG3 SORBS2

Column: 13073_2019_678_MOESM3_ESM.xlsx-GRIP1-Unnamed_0; 13073_2019_678_MOESM2_ESM.xlsx-GRIP1-Unnamed_0; 13073_2019_678_MOESM4_ESM.xlsx-GRIP1-Unnamed_0
Genes (69): DPYSL5 NEDD9 PIK3R2 SHB SMAD2 STAU1 WASF1 SMARCB1 CCNT1 CSNK2A1 DYRK2 AMER1 DVL2 YWHAQ CRMP1 YWHAG MEX3B MLLT3 ING1 SIRT1 SH3BP5 GRB2 JUP AKT1 MYC SRC GRIP1 TUBA1A DPYSL2 GSK3B HNRNPK TRAF6 CHFR DAAM1 MAPK8 CRK CSNK1E AGO2 AFAP1 UBC AFF4 EP300 ACVR1B KHDRBS1 DICER1 MDM2 PAK2 DPYSL3 FYN RBFOX2 AGO4 EPHB1 CSK CEP170 CTNNB1 AXIN1 UBQLN4 ROBO2 DAB1 TUBB ZNF250 DVL3 PML ACVR2A SIAH1 CDC42 SMAD4 ABL1 ACTB

Column: 13073_2019_678_MOESM3_ESM.xlsx-HCN1-Unnamed_0; 13073_2019_678_MOESM2_ESM.xlsx-HCN1-Unnamed_0; 13073_2019_678_MOESM4_ESM.xlsx-HCN1-Unnamed_0
Genes (42): DLGAP3 SNAP25 SV2B GABRG2 PTK2B HTR2A STXBP1 MAPK1 KCNQ5 STX1A DLG4 THRB GRIN2A KCNB1 CACNB4 DUSP3 GABRB2 CNKSR2 KCNA2 DLG3 SMAD3 RGS4 SNCA KCNMA1 CALM1 ATXN1 PRKCB DLGAP1 SHANK1 AR HCN1 NCOR2 NR3C1 RPS6KA3 PPARGC1A KCNA1 NLK MAP1A KCNH1 VAMP7 SYT1 PITPNM3

Column: 13073_2019_678_MOESM3_ESM.xlsx-HNRNPU-Unnamed_0; 13073_2019_678_MOESM2_ESM.xlsx-HNRNPU-Unnamed_0; 13073_2019_678_MOESM4_ESM.xlsx-HNRNPU-Unnamed_0
Genes (65): BAZ1B NCBP3 RBM39 SNW1 SFPQ SART1 STAG1 EIF3A HNRNPUL1 SREK1 HNRNPD CHD1 FUS NPM1 HNRNPF TRA2B CTCF U2AF1 HNRNPM SAFB SRSF4 MDM2 ANP32A HNRNPU PRPF38A PA2G4 SF3A2 DHX9 UBE2I HNRNPA0 HNRNPA2B1 PDS5A TARDBP SMC3 RBMX SMARCC1 MSH2 SSRP1 SIN3A KHDRBS1 THRAP3 MFAP1 HNRNPH3 HNRNPL SYNCRIP DAXX HDAC2 YBX1 SMAD4 SRSF1 SRSF9 ELAVL1 UBC SMC1A NCBP1 HNRNPR YY1 HNRNPH1 CSNK2A1 HNRNPK U2AF2 TOP1 RAD21 SUPT16H NUCLEOLIN

Column: 13073_2019_678_MOESM3_ESM.xlsx-ILF2-Unnamed_0; 13073_2019_678_MOESM2_ESM.xlsx-ILF2-Unnamed_0; 13073_2019_678_MOESM4_ESM.xlsx-ILF2-Unnamed_0
Genes (64): HNRNPL SET SREK1 UBC CCT4 TCP1 RPL4 SUMO2 PCBP1 RUVBL1 HNRNPD SRSF7 RBBP4 RPL3 ASF1A KHDRBS1 HNRNPH1 EIF3F TRA2B EIF4A1 CSE1L UBE2I U2AF2 EED HDAC2 SRSF9 PCBP2 HNRNPR DHX9 RBM4 GEMIN2 SF3A2 CCT3 APEX1 YBX1 SNRPA PA2G4 SSRP1 CCT5 SNRPC KDM1A CSNK2A1 MDM2 HNRNPK CCT8 UBA2 HNRNPF SNRPF RPL5 PRMT1 ILF2 SRSF1 RALY XRCC6 XRCC5 SF3A3 HNRNPA0 SP3 RBMX ANP32A SRSF3 PTBP2 NPM1 HNRNPC

Column: 13073_2019_678_MOESM3_ESM.xlsx-INTS6-Unnamed_0; 13073_2019_678_MOESM2_ESM.xlsx-INTS6-Unnamed_0; 13073_2019_678_MOESM4_ESM.xlsx-INTS6-Unnamed_0
Genes (78): DCUN1D1 SF3B1 UBC FAF1 BMI1 DCAF17 MAPK14 UBE2I UBE2L3 XRCC6 TDP2 DAXX COPS3 SUMO1 SNW1 RB1 LRIF1 ATF2 SERBP1 CUL4B UBE2H COPS2 SUMO2 NCOA3 EIF3A STRN3 INTS6 UBE3A CUL3 HDAC2 GSK3B AKT1 UBA2 XIAP UBE2D1 DHX9 MAPK8 MDM2 PTEN RAD23B TRAF6 TP53 DDB1 UBE2D3 UBE2D2 HSPA4 CSNK1A1 TOPORS SIRT1 CAND1 WDR48 CREB1 NAA15 SRPK1 CDKN1B ZNF451 CUL4A CUL1 MYC YY1 RELA RPS6KB1 EIF4B MATR3 GTF2I CSNK2A1 CSNK2A2 CDC27 SPOP SKIL TPP2 PPP2R2A USP7 SMAD4 SMAD2 HNRNPK PIAS1 SENP6

Column: 13073_2019_678_MOESM3_ESM.xlsx-IRF2BPL-Unnamed_0; 13073_2019_678_MOESM2_ESM.xlsx-IRF2BPL-Unnamed_0; 13073_2019_678_MOESM4_ESM.xlsx-IRF2BPL-Unnamed_0
Genes (76): RFX1 SIN3A DDX17 EPHB2 MYC ABL1 SMAD2 PIAS4 NEDD9 RACK1 SMAD4 ZNF764 TRIM27 EFNB2 EP300 CREBBP RBM4 PIK3R2 NCK2 FOXG1 TAF5L SS18L1 SRC PRMT1 HNRNPU UBQLN4 DVL3 KAT6A CSK AXIN1 ACVR1B U2AF2 HMGA1 SMARCB1 LASP1 CSNK1E KHDRBS1 MYCN BAG6 CARM1 SF3A2 CRK IRF2BPL ZNF74 DAXX EIF4EBP1 SH3GL1 AKT1 TRIM24 UBC YY1 SF3B4 EPHB1 NCOA2 NCOA3 CSNK2A2 SRF PIAS1 USP22 SUPT20H PML HNRNPK DAB1 TRIM28 SIRT1 CSNK2A1 PRCC RELA SHB CHERP SUFU SREBF2 ZNF689 PCBP1 ACTB NCOR1

Column: 13073_2019_678_MOESM3_ESM.xlsx-KCNB1-Unnamed_0; 13073_2019_678_MOESM2_ESM.xlsx-KCNB1-Unnamed_0; 13073_2019_678_MOESM4_ESM.xlsx-KCNB1-Unnamed_0
Genes (39): CALM1 CHRM3 HTR2A GDA DLGAP2 CNKSR2 RPS6KA3 HOMER1 PLCB1 DLGAP1 AR CAMK2A SYN1 GRIN2A DLG2 PRKCB GABRB2 SPTBN1 MAP1A ESR1 PACSIN1 MAPK1 DLG3 WASL SMAD3 DUSP7 KCNA2 ZBTB16 THRB RGS4 DLG4 KCNQ5 KCNB1 SHANK1 MAP2K1 HTT CAMK2G ADRB1 KCNMA1

Column: 13073_2019_678_MOESM3_ESM.xlsx-KCNMA1-Unnamed_0; 13073_2019_678_MOESM2_ESM.xlsx-KCNMA1-Unnamed_0; 13073_2019_678_MOESM4_ESM.xlsx-KCNMA1-Unnamed_0
Genes (39): GRIN1 SNAP25 CAMK2A GDA DLG4 KCNQ5 KCNB1 SYT1 SIRPA STXBP1 KCNH1 GABRB2 CNKSR2 KCNMA1 PITPNM3 PRKCG KCNA1 DLG3 SV2B KCNV1 SYP GABRG2 EPS15 DNM1 TRIM9 PITPNM2 HTR2A PRKCB KCNA2 GRIN2A REPS2 PTK2B MAP1A RPS6KA3 PACSIN1 CALM1 STX1A VAMP2 PTPN11

Column: 13073_2019_678_MOESM3_ESM.xlsx-KCNQ2-Unnamed_0; 13073_2019_678_MOESM2_ESM.xlsx-KCNQ2-Unnamed_0; 13073_2019_678_MOESM4_ESM.xlsx-KCNQ2-Unnamed_0
Genes (39): UBC MED15 PPM1F ULK1 ADGRL1 BCR BRSK2 SHANK2 KCNQ2 GIT1 ELK1 YWHAB YWHAG NUMBL EPN1 NCOR1 IRS2 ZC3H7B DLG3 LARP1 AP2A2 HTT PPP6R2 ATXN1 HDAC4 TAOK2 SRF ANKRD11 GSK3A ARHGEF7 DLGAP4 SORBS2 CTBP1 SYNGAP1 GRK2 DLG4 ADGRB2 CRTC1 GRB10

Column: 13073_2019_678_MOESM3_ESM.xlsx-KCNT1-Unnamed_0; 13073_2019_678_MOESM2_ESM.xlsx-KCNT1-Unnamed_0; 13073_2019_678_MOESM4_ESM.xlsx-KCNT1-Unnamed_0
Genes (37): HTT PEBP1 MAP4K2 STXBP1 GRIN2A NCOR2 PITPNM2 CAMK2A VAMP1 PTK2B KCNT1 SNCB KLC2 MAPK3 ACTN4 PPARD PRKCD SYN1 MAP3K11 PRKCG SNCA PACSIN1 DLG4 MAP2K1 GRIN1 ZBTB7A STX1A DNM1 CAMK2G ATP1A1 VAMP2 MAPK8IP3 PRKCB SNAP25 GRK2 MAP1A KCNJ4

Column: 13073_2019_678_MOESM3_ESM.xlsx-KCTD7-Unnamed_0; 13073_2019_678_MOESM2_ESM.xlsx-KCTD7-Unnamed_0
Genes (67): UBC STRIP1 STAU1 ZNF74 KLF8 ZNF764 TRIM28 PPP2R1A ARHGAP33 LASP1 WIZ MDM2 RALGPS1 ACTB CHFR JUP UBQLN4 SMARCB1 SHB NCOA2 SIRT1 ABL1 SS18L1 BAG6 EPHB2 CTBP1 RELA CTNNB1 TUBB EHMT1 SMAD2 CRK INA CARM1 USP22 KHDRBS1 DPYSL5 DPYSL3 SUFU MTSS1 AMER1 RBFOX2 SRC CSK KCTD7 CSNK1E DPYSL2 ESR2 FHL3 PIK3R2 GSK3B EP300 DOK4 CSNK2A1 CRMP1 DYRK2 PML GRB2 HTT SREBF2 MYC AKT1 DAB1 NCOA3 AXIN1 DVL3 FYN

Column: 13073_2019_678_MOESM3_ESM.xlsx-KDM5B-Unnamed_0; 13073_2019_678_MOESM2_ESM.xlsx-KDM5B-Unnamed_0; 13073_2019_678_MOESM4_ESM.xlsx-KDM5B-Unnamed_0
Genes (76): SUMO2 CSNK2A2 CTTNBP2NL ABL1 EIF3A CSNK2A1 DHX9 ING2 SMARCB1 ACTB BAG6 EP300 SIRT1 SMARCD1 FYN DAB1 GMEB1 CREB1 ING1 ACVR1B NCOA3 BCL11A NRAS NEDD9 SMAD2 TOP2B IRF2BPL EIF4B DCAF1 SMARCC1 MTA2 NUP153 CRK SMAD4 EHMT1 PBRM1 MYC UBE2I AKT1 PTBP2 SRC GTF2I HDAC2 NCOA2 OXSR1 EIF3F KHDRBS1 SIN3A MDM2 SMURF1 RCOR1 SMURF2 KDM1A TRIM28 XPO5 PAK2 UBC USP10 RELA SIAH1 ATF7IP PPP2R1A BAZ1B SETDB1 SUFU MAPK8 SUMO1 TNPO3 ARID2 TRIM24 RPS6KB1 TRIM33 KDM5B HP1BP3 RBBP4 YY1
